Gene lists read by software from the paper's tables and supplementary files (Rummagene). Names were converted to human gene symbols, whatever the organism studied; row order is not kept.

Genes (228): ABCA1, ACTA2, ADD3, ALCAM, ALDH3A2, ALDH3B1, ALDH6A1, AMOTL2, ANGPTL7, ANK3, ARHGAP15, ARHGEF3, ARL4C, ASPA, ATF3, ATG14, ATP1B1, ATP7A, AUH, B3GALT4, BBS1, BCL3, BCL6, BEST1, BLVRB, C1R, CADM1, CAPN3, CCDC28A, CD36, CDC14B, CDC42EP4, CDKN1B, CEBPD, CERT1, CIRBP, CITED1, CLK1, COL16A1, COL5A2, CRYL1, CSNK2A2, CSRP2, CTNNAL1, CTSD, CTSF, CYP1B1, CYP27A1, DBP, DCT, DCTN3, DDIT3, DDX17, DECR1, DKK3, DNAJC1, DNAJC4, DNAJC6, DNAL4, DPYSL3, DYNC1I1, EFEMP1, EFNA1, ENPP2, EPAS1, EPS15, ESS2, FAM53B, FAP, FAXDC2, FDXR, FLOT1, FOSL2, FOXF2, FOXN3, FOXO3, FSTL1, GAD1, GADD45B, GLI3, GMPR2, GREB1, GRIK2, GRN, GTF2IRD1, GULP1, H1-0, H1-2, H2AC6, H2BC5, HDAC5, HEBP1, HLA-E, HMG20B, HNRNPA1, HTATIP2, HTR2B, ID2, IFT81, IGBP1, IRF9, IRS2, JUN, KAT2B, KAT8, KCNJ13, KCNS3, KIZ, LAMB1, LAMP2, LSAMP, MAF, MAN2A2, MANBA, MARCKS, MARK4, MATN2, MBP, MCC, MEGF9, MEIS1, MGP, MLPH, MMP2, MR1, MST1, MXI1, MYLK, N4BP2L1, NAV3, NEK1, NEK3, NFIL3, NFKBIA, NIBAN1, NLRP1, NOTCH1, NOTCH2, NR2F1, NR3C1, NR5A2, NREP, OPTN, OSBPL1A, OSER1, P2RX4, PCBP2, PDE1C, PDE4DIP, PDZRN3, PER3, PIK3R1, PIR, PKNOX2, PLD1, PLK2, PLP1, PLPP1, PLSCR4, PLXNB1, PMM1, PNRC1, PODXL, PPARGC1A, PPP1R12B, PRAME, PRELP, PRKD1, PRUNE2, PTEN, PTPRK, PTPRM, QKI, RBPMS, RHOBTB1, RHOBTB3, RNASE4, RNF144A, RPL5, RRAS, RTP4, RUFY3, SCAPER, SEC14L1, SEMA3C, SEMA6A, SERPINB6, SIDT2, SLC1A4, SMAP1, SNAI2, SORBS2, SOX10, SOX4, SP100, SPATA7, SPOCK1, ST6GALNAC2, STARD13, STON1, SULF1, SV2B, SYNC, SYT11, TAP1, TAX1BP3, TBC1D5, TBX2, TCEA2, TFAP2A, TGFBR2, TGM2, TJP2, TMCC2, TMEM47, TMOD1, TNS3, TRAK1, TRIM16, TRIM22, TYRP1, UBD, VCAN, WDR19, WSB1, ZEB2, ZNF277, ZNF451
Column: NIHMS114253-supplement-3.xls-Genes_increased_with_U0126-Unnamed_1

Genes (79): ADCY1, AK2, ALCAM, ATM, CACYBP, CADM1, CCND1, CCNE2, CDC45, CDC6, CDK2, CHEK1, CTPS1, DDIT3, DGUOK, DHCR7, DTYMK, DUT, EBP, EFNA1, FDPS, FOSL1, FZD1, FZD7, GADD45B, GART, GRIK2, GTF2IRD1, HLA-E, HMGCR, HPRT1, HTR2B, IDI1, JUN, LEF1, MAD2L1, MAP4K4, MCM3, MCM4, MCM5, MCM6, MCM7, MYC, NME1, NR3C1, NT5E, P2RX4, PAICS, PCNA, PDE3B, PDE4B, PFAS, PLCB4, PLXNB1, POLD2, POLE2, POLR3G, POLR3K, PPAT, PRKCA, PRPS1, PTPRM, RRAS, RRM2, RUVBL1, SC5D, SEMA3C, SEMA6A, SFRP1, SKP2, SQLE, STON1, TFDP1, TGFBR2, TYMS, UCK2, UMPS, VCAN, YWHAB
Column: NIHMS114253-supplement-5.xls-Sheet1-Unnamed_1

Genes (11): ADCY1, CACYBP, DDIT3, GADD45B, JUN, MAP4K4, POLR3G, PRKCA, RRAS, TGFBR2, UCK2
Column: NIHMS114253-supplement-5.xls-Sheet2-Unnamed_31

Genes (420): ABCC4, ABCE1, ABHD3, ACAT2, ACLY, ACOT7, ACSL3, ACTN1, ACTN4, ADAMTS1, AHSA1, AK2, AK3, ALDH1A1, ALDH1A3, ALG13, AMACR, AMD1, AMMECR1, ANP32E, APOBEC3B, ARHGAP29, ARHGAP6, ARHGDIA, ASF1B, ATAD2, ATM, ATP1B3, ATP2B1, ATP5MC1, ATP9A, AURKB, AVIL, B4GALT6, BAALC, BAG2, BAMBI, BCHE, BIN3, BOP1, BRCA1, BZW1, C1QBP, CALM1, CCL20, CCND1, CCNE2, CCT5, CD55, CD58, CDC42EP3, CDC45, CDC6, CDCA4, CDK2, CDK5R1, CEMIP, CHAF1A, CHEK1, CHL1, CHORDC1, CHST11, CHST2, CHST6, CHSY1, CKS2, COL15A1, CPN1, CSE1L, CSGALNACT1, CSPG4, CTPS1, CYB5B, CYB5R2, CYP51A1, DBI, DCBLD2, DDX21, DENR, DGUOK, DHCR24, DHCR7, DHFR, DHX15, DHX9, DKC1, DNAJA1, DNAJC9, DNMT1, DTYMK, DUSP4, DUSP5, DUSP6, DUT, DYNLT3, EBNA1BP2, EBP, EEF1E1, EGR1, EGR3, EIF4E, EIF4EBP1, EIF5A, ELOVL6, EMP3, ENO1, ERG28, ETV1, ETV4, ETV5, EXO1, EXOSC8, EZH2, FABP5, FABP7, FAM216A, FBXO5, FBXO9, FCGR2A, FDPS, FEN1, FJX1, FKBP3, FLRT2, FOSL1, FST, FUS, FZD1, FZD7, G3BP1, G3BP2, GALE, GART, GCSH, GDF15, GHR, GJB1, GLDC, GLRX2, GLS, GMNN, GNE, GNG12, GRK5, GRSF1, GSN, GTPBP4, H2AX, HES1, HEY1, HHEX, HMGA2, HMGCR, HMGCS1, HNRNPA2B1, HNRNPAB, HNRNPD, HNRNPM, HNRNPR, HOMER1, HPRT1, HSPA14, HSPA1A, HSPA1B, HSPA8, HSPE1, HSPH1, IARS1, ID4, IDI1, IER2, IER3, IGF1R, IGFBP3, IL1RAP, IL27RA, ILF3, INSIG1, IPO5, IPO7, ITGA6, ITGB3, KANK1, KCNN4, KDR, KIF11, KIF23, KRR1, KRT18, LCMT2, LDHA, LDLR, LEF1, LIF, LMNB1, LMNB2, LPL, LPXN, LRP8, LSM4, LY6E, MAD2L1, MAFF, MAP2K3, MCAM, MCL1, MCM10, MCM3, MCM4, MCM5, MCM6, MCM7, MELK, MGLL, MMP16, MPZL1, MRPL17, MRTO4, MSH2, MSMO1, MTHFD2, MYBL1, MYC, MYCBP, MYH10, NDC80, NDUFS6, NEDD9, NETO2, NIP7, NME1, NOC3L, NOLC1, NOP16, NOP56, NPAS2, NPAT, NR4A2, NSDHL, NT5E, NUP50, NUP88, NUTF2, OLIG2, PA2G4, PACSIN2, PAICS, PAIP1, PAPOLA, PARVB, PBK, PCNA, PDE3B, PDE4B, PDF, PEG10, PFAS, PFKFB3, PGK1, PHB1, PHLDA1, PHLDA2, PICALM, PLAT, PLCB4, PLPP2, PMAIP1, PMP2, PNPLA3, POLD2, POLE2, POLR3G, POLR3K, PPAT, PRPS1, PRRX1, PRSS23, PSMD12, PSMD14, PSME3, PSMG1, PSPH, PTPA, PTPRG, PTPRZ1, PTS, PUM3, RAB17, RAD51, RAD51AP1, RAN, RANBP1, RBM12, RCAN1, RDH11, RFC3, RFC4, RGS2, RIPOR2, RLBP1, RNASEH2A, RND3, RNMT, RRM2, RRP15, RRS1, RUVBL1, S100B, SACS, SC5D, SCD, SCHIP1, SDC3, SDF2L1, SEH1L, SERPIND1, SFPQ, SFRP1, SGK1, SGK3, SH2B3, SHCBP1, SHROOM2, SIGMAR1, SKIC8, SKP2, SLC16A1, SLC16A3, SLC16A6, SLC20A1, SLC25A15, SLC25A32, SLC26A2, SLC2A3, SLC31A1, SLC4A7, SLC5A3, SLC5A6, SLC7A11, SLIRP, SMC2, SNRPB, SNRPB2, SNRPD1, SNRPF, SNRPG, SNTB1, SNX1, SNX10, SPC25, SPRY1, SPRY2, SPRY4, SQLE, SRI, SRPK1, SRSF1, SRSF10, SRSF2, SRSF3, SRSF7, ST3GAL5, ST3GAL6, STC1, STIP1, STK10, STK17A, STK32B, SWAP70, SYNCRIP, TBC1D4, TCP1, TFAM, TFAP2C, TFB1M, TFB2M, TFDP1, TFRC, TIGAR, TIMM10B, TIMP3, TM4SF1, TMEM97, TMPO, TMX4, TNFRSF11B, TPD52, TRA2B, TRAF4, TRIB1, TRIB2, TRIB3, TRIP13, TRPV2, TSNAX, TSPAN13, TSPAN14, TUBA1B, TUBB6, TUBG1, TYMS, UAP1, UBE2N, UCHL3, UCHL5, UGCG, UMPS, USP1, UXS1, VARS2, VEGFA, VRK1, WDR3, WDR46, WDR77, XBP1, YWHAB, ZC3H13, ZEB1, ZWINT
Column: NIHMS114253-supplement-2.xls-Genes_decreased_with_U0126-Unnamed_1

Paper: PMC3238492
